Paper: PMC12449788
Gene lists read by software from the paper's tables and supplementary files (Rummagene). Names were converted to human gene symbols, whatever the organism studied; row order is not kept.

Column: mmc1.docx-0-ADIPOQ
Genes (9): B2M CEBPA COL1A1 RUNX2 ATF4 SPP1 TWIST2 BGLAP PPARG
